Paper: PMC5110353
Gene lists read by software from the paper's tables and supplementary files (Rummagene). Names were converted to human gene symbols, whatever the organism studied; row order is not kept.

Column: 10-1055-s-0036-1582393.nxml--Unnamed_0
Caption: AR (0.35 ± 0.5 mm and 2.02 ± 0.85 mm, respectively; p = 0.0001; **Table 1**)  Error of registration (mm) comparison between autoregistration and IMFRARC2C3C4C5C6C7T1
Genes (7): AR, C2, C3, C4A, C5, C6, C7
